Paper: PMC7537765
Gene lists read by software from the paper's tables and supplementary files (Rummagene). Names were converted to human gene symbols, whatever the organism studied; row order is not kept.

Column: Table_2.xlsx-Sheet1-Name
Caption: List of all bovine primers used in this study for gene expression analysis by RT-qPCR  Click here for additional data file
Genes (17): ALCAM, ATM, BAX, CD44, CDKN2A, CHMP2A, FOXO3, GPX1, HIF1A, ITGB1, PPARG, PRDX1, PSMB2, RPS9, SOD1, THY1, TP53

Column: Table_1.xlsx-Sheet1-Name
Caption: List of all mouse primers used in this study for gene expression analysis by RT-qPCR  Click here for additional data file
Genes (5): CALCA, EEF1A1, IL6, TNFAIP3, UBC
